Gene lists read by software from the paper's tables and supplementary files (Rummagene). Names were converted to human gene symbols, whatever the organism studied; row order is not kept.

Genes (8): TRIP13 CDH1 MAD2L2 SHLD2 WT1 BUB1B REV1 PSMD8
Column: genes-13-00777.nxml--Interactors_through_an
Caption: and HORMAD2 [8,9,10,11], plants (ASY1) [12], and nematodes (HIM-3, HTP-1, HTP-2 and HTP-3) [13,14,15,16] (**Table 1**)  Orthologues of meiotic HORMADs, their main axis interactors, and their regulators in yeast, mammals, worms, and plantsHORMAD1HORMAD2SYCP2CohesinTRIP13p31COMET

Genes (5): PSMD8 HORMAD1 TRIP13 SYCP2 HORMAD2
Column: genes-13-00777.nxml--Homo_sapiensMus_musculus

Paper: PMC9141381
